Paper: PMC6771495 (part 3 of 4)
Source: Rummagene, which extracts columns of genes from supplementary tables. Genes are given as human symbols even where the study used another organism, and not in the table's order.

Column: PRCA-13-na-s002.xlsx-C-N-C_N_Master_tamoxifen-Unnamed_259
Caption: the localized change in abundance in the nuclear (Sn) or cytoplasmic (Sc) subcellular compartments (**Table S3**)  Supporting Information  Click here for additional data file
Genes (2142): COQ9 HCCS SRP9 EBP TNPO1 RPL3 CAT STX6 GSTP1 M6PR CRIP2 CANX PIGR MCCC1 RPL5 HNRNPD TRMT10C CEACAM6 LTN1 VCL DHX9 XPNPEP3 TMED5 STOM RPL23A RPS5 HNRNPH3 MRPL49 PPIE S100A13 CIB1 HSD17B10 COPZ1 DNAJC2 MYBBP1A VIM PBXIP1 MT-CO2 PSMG3 MISP MRPS30 MGST3 RAB5C NCAM2 MYH10 DHTKD1 EMD SLC25A24 JPH2 PFKP PSMD1 CDK5RAP3 MARCKSL1 MB DNAJA2 PITRM1 TSPAN6 GSS NHP2 PSMB5 PDP1 DUT ALKBH5 ACTN2 RPF1 SSRP1 ATP5F1A AGA PGRMC1 APMAP CZIB GNB2 NAP1L1 CD59 DCAF7 CPSF2 PEBP1 MRPS34 IMPA2 PRCP CALU U2AF2 B2M TRIM25 HDAC2 RPS2 LHPP SF3B2 PTRH2 KYNU MTHFD2 TARDBP HNRNPM SRSF5 PPP1CA PDAP1 RPL15 PSMD2 NUP43 NDUFS1 PCBD2 MRPS6 LARP7 RAB6A EIF3J FABP5 OXSR1 CAPZA1 ATP6V1B2 PRMT6 CCDC90B CTBP1 SH3BGRL KDM1A TPM4 SMARCA5 TRIM28 DNLZ SDHAF2 IVD RAB35 LAMTOR1 MAN2B1 ETFB PCBP1 TMED2 LMAN2 CAV1 CSTF3 CHP1 COIL PRXL2A TTN GLOD4 RPS3A EIF4A3 PDZD11 RPS16 COPB2 BLVRA SSR1 MCM6 UBFD1 MCM4 MCM3 PPA1 IER3IP1 RMDN1 MYCBP MRTO4 PSMB3 COA7 MRPS17 GAA NDUFS3 DDB1 RAB4A HNRNPH1 SNTB2 MRPS22 ACTG1 H1-4 ENTPD8 DNPEP CPNE1 TUBB NNT SLC1A5 LRPPRC TRIM23 GLRX5 AKAP8 NDUFB7 L1CAM PPM1A HAX1 CPPED1 NDUFA5 MRPL14 RPN1 RPL14 RPS4X GAPDHS YIPF2 NAA50 TGM1 PTCHD4 FLNC TPBG METAP1 TOMM20 TJP1 SF3A1 ZYX RCC2 PRDX1 MCTS1 SRRM2 COPS8 HAUS3 ARPC3 MRPS7 GRWD1 MTPN GBP1 GDI1 MRPL15 RAB21 AGK IGF2R RCN2 PHB2 TCP1 PLOD2 NUDT21 H3-7 UBE2V1 HEXA EIF4A2 FKBP3 LGALS7 ACO2 SRRM1 THEM6 KIF5B CMC1 LAS1L EIF3G SLC44A2 RAB31 MRPL44 LSM4 TXNDC5 MVD CYRIB PABPN1 SGSH SPCS2 PRDX5 B3GAT3 ECI2 EEF2 CTTN PPIL1 COX5A LEMD2 GPD2 TMOD3 RPS21 RAB22A FDX1 SSBP1 BCKDHA RPL6 ATP5MG CRABP1 MRPL9 BRI3BP PIP4K2C KRT1 GCDH VAMP8 ATPAF2 SUPT16H FBLL1 CAND1 MRPL38 H1-10 SDSL DNAJC10 PUM3 SCAMP2 CHCHD3 ATP5F1D EIF2S2 GNAI2 HINT2 ANXA11 FANCA DNAJA3 ANP32B NPC2 RSL1D1 RUVBL1 ATP6V0D1 TNNC1 CHCHD1 CFL1 CTCF HNRNPA2B1 ARFIP1 PSPC1 PAFAH1B2 MRPS16 GSTO1 SNRPE STIP1 ATP5F1C MTX2 GNS ARL6IP5 CKB GSR MRPS35 RPL35A EIF4G1 SDHA NR2C2AP HSP90B1 SUMF2 FUBP3 ITGB6 AUH NONO CDH1 NHERF1 CSNK1A1 TRA2B YWHAQ RPL12 DAZAP1 SAP18 OR7D4 RPL7 POLR2D PPP5C TIGAR KPRP STRAP COPE PPP2R5E HNRNPR CFL2 BAX ABRACL KPNA4 RAB14 MCCC2 GOT2 NCOA5 UBQLN1 POLR2E FKBP2 PTBP1 BCCIP AHCY UQCRC1 HAGH BAG3 PPIH STUB1 HDHD3 RDH11 TOR1AIP1 PAIP1 LAMTOR2 CCT7 BAG6 KRAS RBM25 CCT5 RAB3D CCT3 ESYT2 PCK2 DDX42 CTSB DNAJC8 ATP1B1 ZMPSTE24 PNN GAR1 GSTM3 TGM3 NDUFB3 CAPN1 ISY1 MUC5B HPDL S100A7A FARSB NUCKS1 HSCB HSP90AB1 ELAC2 PTP4A1 PI4K2A LPCAT1 TXNL1 RAB13 RAB3A KTN1 ALDH1B1 H3C15 SLC25A6 TUBB6 ANP32E CD276 HP RBBP7 THOC1 PIR PCBP2 PLPBP ALDH3A2 SMARCD2 ARPC5 FUCA1 NOP10 RMND1 TOP2B SDC4 GDI2 PSMD5 DCPH1 LSM6 PFKL SERPINA3 PARP1 APCS TSPAN15 THOC6 ZC3H18 SRSF6 SQOR HIBCH IDE TPM1 ETFA EFHD2 HMGB2 STAT1 PYROXD2 CLTB PACSIN3 VPS45 MRPL23 DAD1 HLA-A WDR77 TMEM192 WARS1 F11R PRPF6 SRP14 SIAE ABHD10 SLC3A2 PTGES3 MTA1 PDS5B HDDC2 ATL3 RPL11 RPL31 KRT18 FASN DES SART1 HK1 UBE2K RPL34 P4HB SH3GLB2 CIRBP GGH ATP5PD CLNS1A RPL27 SNW1 SQSTM1 GNG12 MFAP1 ARF5 IPO5 NUDC C3 MRPS27 GALNT3 LSS PICALM PGRMC2 LIN7C RPA3 SYNE2 PDXK FTO COMT SCFD1 SFPQ ACAT2 BDH1 PPID ARHGAP1 TMEM109 NUMA1 ISG15 CLPB TFG HSD17B4 ACADVL KHSRP SURF4 ARCN1 HDAC1 MRPL55 ATP5PO ITGAV TMCO1 RTCB TMX1 CA2 TIMCC HMOX2 ISOC1 CYB5B PFN1 SERPINH1 SLIT2 ANXA5 TPP1 NXF1 COPS3 PRDX3 FUCA2 GRPEL1 NPM1 GABARAPL2 RAD50 CPSF7 RPS9 BCL7C RPP40 MRPL22 RDH13 CLIP1 KLK3 BCAT2 NOP9 P4HA2 PRDX4 SPR HSPB1 RPS25 PPIA TTC19 SOD1 ANP32A DYNC1H1 PHLDB3 ACADM TIMM22 HDGFL3 MRPL17 ACAT1 MDH1 PARK7 MRPL20 KAT7 CEP192 BPIFA1 RABIF DDX47 SAE1 MYOM1 DPP3 XPO1 CUTA PTMA REXO2 OAT PITPNB ETF1 ALDH5A1 RPS14 CTPS1 PNP MRPL39 COX20 PUS1 ADK NQO1 TFAP4 MTHFS ERP44 CAP1 LONP1 PEX14 MCM7 PRPF40A MYG1 PACSIN2 GNA13 DDAH2 ADPRS C9 TOP1 XRN2 CORO1C EIF2AK2 OLA1 CSE1L PGP FDXR STX3 MORF4L1 SNX5 ALDH2 SF1 MACROH2A2 PHB1 VPS29 DNAJB11 COPG1 HEBP2 FLOT2 HIGD1A LARS1 MSRA SELENBP1 TIMM17B MCFD2 YARS1 SYCP1 HNRNPK COA6 NPLOC4 SNRPA1 MIX23 ATP5MK ERLEC1 PCYOX1L CLPP PSPH DDX18 YWHAH SGTA PDCD5 SNRPD3 COL6A2 MYH4 ATIC GPC6 NDUFS8 SFN MLEC MRPS23 RPS19 ZRANB2 MRPL41 P4HA1 DOCK6 CACYBP RBM3 FECH YBX1 CTNNA1 UBE2M APRT TMED3 PRPF19 CBR3 RAB11A CTSD UTP18 RIMS4 GCSH MTA2 NOC4L NDUFS4 KRT2 ACTN3 PLEC DCUN1D1 TSFM AHNAK STX10 FIS1 BCAM RAB1B PRPSAP1 RBM10 CYB561 TPK1 SPTBN1 KHDRBS1 ICAM1 PPIL3 SYNGR2 ANXA1 UBE2I COX6B1 HNRNPA3 RPS24 ATP6V1D HSPA1A EXOSC3 PKIB LYZ ACOX3 PODXL HNRNPF DSC3 NDUFB10 MYL2 COPG2 PSMC6 FUBP1 PNPT1 LSG1 EIF4E PSMD6 RAB11FIP1 NMNAT1 PPIF ITGB5 LACTB HNRNPDL NCBP1 PMPCB UBXN4 RBM14 SCAMP1 MIEN1 CCAR1 RRP1 PPM1G NT5C CMPK1 PEPD SUMF1 CNBP EWSR1 ZG16B REEP6 RPL23 HP1BP3 MRPS26 RPL9 BPNT1 MTCH2 RBBP4 SMIM5 SPCS1 MANBA DDR1 GMPR2 RPLP2 GPI IKBIP TPD52L2 RUSF1 ACTN4 PLD3 SYF2 RAE1 MMUT PSMD4 EZR PRPF4 PLS1 ENY2 CDSN STX12 BLVRB BASP1 SELENOS PGM3 TKT HDGFL2 SET EMC8 SUCLG2 SRSF10 MRPS18A MRI1 LDB3 TEX10 PSMD7 VAPA MATR3 ACP2 ECHS1 ITPR3 SERPINB4 GRHPR ATP6AP2 TMEM65 RPL30 PCBD1 STMN1 LUC7L3 MYH9 FH CORO1B ACP3 CAPRIN1 TUBA1C MTOR PPP1R9B DNAJC19 DRG1 GRB2 LLPH ITFG1 FKBP9 P2RX4 BCAP29 TMEM167A MIF TIMM13 IARS2 ARL15 PDCD10 PTGES2 PABPC1 SLC7A5 SEC63 MAPK1 SPRR1A VPS28 GNAQ YWHAG NSF ARMC10 CA12 MAPRE1 NCSTN SIL1 PSMC2 NIT2 DPF2 PPP1CB HSDL2 ACTA1 NT5E NDUFA8 EPB41L5 MVP ADI1 S100A14 UFL1 PMM2 RPF2 G3BP2 MRPL13 SYPL1 MRE11 PRPF3 SCRN2 DKC1 SEC61G AIFM1 GALNT2 FDPS ERLIN2 PEA15 EXOSC8 EEF1B2 SYNCRIP NDUFB4 U2SURP ACAA2 PIN4 GNAS SUB1 EIF5 UBE2L3 PFDN2 H1-3 CYC1 GID8 SMPDL3B GNPDA1 ALYREF AIF1L APOA4 COX6C PYGM RPL10 SPAG7 GALC GNPNAT1 DNASE2 PCYOX1 HADHA DDAH1 STXBP3 EIF6 PRDX2 ALDOA PTPRF PSMA2 PON2 OSTC UQCRH BLMH COX7A2 LUC7L ALDOC CPOX TNNI3 H1-0 GIPC1 ARPC2 LGALS1 SF3B1 CREB1 GNB1 NHERF2 CCT6A NAMPT RARS1 ERGIC1 ARL8A DLD SEPTIN8 FKBP4 CRABP2 SORT1 ME1 TACSTD2 RAB18 RPL4 ERH PRPF8 ZNF787 PYGB KPNB1 SVIP HSPD1 GADD45GIP1 ARPC1B PAF1 LSM1 WDR12 TUBB8 ALDH4A1 CD44 GGCT NPEPPS LCN1 OTUB1 GLB1 RANBP1 NAP1L4 JCHAIN GOLGB1 FGB PKP1 YWHAZ MAOB RET HNRNPL GATA3 MRPS28 MYDGF SMR3B PLIN4 SAP30BP PMPCA STX8 MRPS9 MMGT1 PSMG1 TGM4 SLC25A12 CLIC3 AP1S1 NOL3 GIPC2 POF1B CHD4 SEC61B PKP2 SUCLA2 SSR4 ENO2 TWF2 ME2 PRSS3 RHOA FTH1 SCP2 RPL13 BPNT2 MRM1 CTSH ATP5F1B CHMP4A XRCC5 GATD3 PEX11B POLG2 RPS8 ARF4 HDLBP SEC22B SPTLC1 MYOF HARS1 CKAP4 NHLRC3 GLUL MRPL11 TWF1 PSMB6 SRP54 SNRPF NDUFS5 EEF1D SDCBP PTPN1 ZNF512B BAG1 GET3 PSMD13 CTNNB1 AGR3 HDGF DAAM1 POP7 HEBP1 TTC1 CHTOP MYO1C H2AC21 STATH TMED10 L2HGDH NCS1 IDH3A CALML3 PPP1R12A LSM14A RPS20 NINJ1 DTD1 RPL17 MRPS18B NANS CTSA NT5C2 PALS1 RPS18 MLPH RPL24 MPZL2 COX5B CS PPP1R7 SYNJ2BP LYRM4 ESYT1 FUS GLRX3 CENPB ILF3 NAGA GNAI3 SLC25A11 PSMA3 PRKDC EMC7 DPP7 PSMA1 PRPF38A DDX46 GLUD2 PFN2 UQCRQ CISD1 AIP GPD1L ATP5ME KLC1 ACTB TBCB FAHD1 SLC44A1 AP1B1 PDHA1 PHGDH PSMA6 ASS1 UBE2V2 PCCB EIF2B2 RAB5A ILF2 SPRR3 DAG1 PRH1 FAAH DDRGK1 NECTIN2 VBP1 PIGK SRSF9 NIPSNAP1 CLDN7 EIF3I SEPTIN11 RTN4 PSMC5 FTSJ3 OXCT1 MUC1 NIF3L1 HDDC3 RNASET2 PDCD6IP ASPH BUD23 POLR1C TOR1A AIMP2 PURA GANAB PSMB2 NOP56 MPST PIP MGME1 PSMC4 PSMC3 SHMT2 MYOZ2 ERLIN1 DDX5 PTGFRN EXD2 MYO18A LSR ASF1A TOMM22 BCAP31 MAT2A ERP29 DMD DCD HAT1 CHMP6 PGAM5 ARL1 BAG2 INTS3 GMFB FDFT1 NUP62 NOP16 ATP1A1 CALR SRP19 PPT1 RSL24D1 CLIC4 PRKCSH DARS1 VAT1 G6PD PSME1 FAM162A COPS7A SRM GPX4 PPP1R14B GTPBP4 SNX6 METAP2 MRPL50 CCT8 FTL CELSR2 S100A10 ISOC2 ARHGDIA RHOB ADRM1 VDAC3 SLC25A1 RWDD1 ARL8B PDIA6 PSMD11 MIA2 BCAS2 TRAPPC3 DYNLL2 LMNB2 WDR74 HINT1 RPS7 VMA22 CST3 TMED4 PYM1 AK3 NKPD1 MPHOSPH8 TMX4 APOD MRPL46 IMP3 FIP1L1 MYO6 AK1 RAP1B POLR2H DNPH1 CYB5A RAB1A HYOU1 MAPK3 EPCAM DDX17 PREP KATNAL2 TPRKB PSMA7 CARS1 TRAP1 ABAT API5 DCTN2 SCO1 FGG SAR1A SIGIRR MRPS15 NGDN MRPL48 EPHX1 STX4 HMGCL SNX3 TPI1 MRPL37 YWHAB MACROD1 TMPO ALCAM MAVS CPT2 GPR142 ELAPOR1 DPYSL2 RAN LAMTOR4 SEPHS1 PA2G4 CYB5R1 ELOB RPS23 MRPL40 TRAF3IP2 HNRNPUL1 MAK16 MAGOHB USP5 LIG3 PARD6B LMAN1 EIF3K ACTBL2 RAB27A ECH1 DHX15 NARS1 ENDOD1 ELOC VAMP3 RPL21 MAP4 BCLAF1 POLDIP2 PHF5A SEPTIN7 DCXR SLC25A3 RRBP1 TMED1 TAF15 CTNNBL1 DTYMK CHMP5 GRSF1 CARHSP1 RBM28 CBX3 ANXA7 AZGP1 PPA2 LGALS3BP HSP90AA1 ZNF207 RRAS KLHL22 NDUFS7 SCCPDH TOLLIP CLTA ENPP1 HSD17B12 PLIN3 SPTAN1 ATP2B1 GFER RPN2 PRPF31 RPL28 NDUFB9 HSPA8 IARS1 MACROH2A1 DSTN TMEM179B CD81 FAM20B MREG S100A11 TUBAL3 HNRNPH2 PYCR1 STX7 AP2B1 NIPBL ACTN1 RBX1 PKM SRSF11 UNC45A UFC1 PSMC1 RPL22 RO60 AGR2 TST CADM1 PFDN4 HACD3 UROD CLDN3 LSM8 APEX1 HADH MYOM2 SYT1 FKBP11 PLBD2 DNAJA1 S100A7 RTRAF SLMAP NOP2 EIF4H NPM3 EMC2 EXOSC4 FAM3C SEC11A CSTA COPS5 MRPS33 HEXB RPS6 SRSF3 ETHE1 USP39 SNRNP200 DHODH MAN2B2 SCARB1 STAU1 HPCAL1 H1-5 WDR1 PPIB GLUD1 GSDMA MRPL4 VPS35 ERMP1 FLNA UPF1 CCT2 CROCC SCAND3 NT5DC1 TXN PRKAR1A POR MRPL24 NPEPL1 YBX3 SMARCB1 LRRFIP2 HNRNPAB SRSF7 PGAM2 S100A3 SRI LMNB1 PTPA AKR1A1 EPRS1 DNAJB12 MRPL3 MTUS2 CD63 MANF RAB5B HTRA2 NAPG CYB5R3 LRRC47 NUTF2 RALB CDC37 SSB ADAM10 MAT2B PRMT5 MRPL27 ASPRV1 CAPNS1 LXN MRPL12 GLYR1 GUSB COPS7B NFU1 ATP6V1E1 NIP7 EEF1G NDUFB1 LAMP1 PGD COX4I1 MYL11 CNPY2 EHHADH VCP EIF5B SF3B3 ELAVL1 CKM ACTL6A RIDA NAGK DDOST TRA2A MRM3 RBM39 RAD23A DNAJB1 ADPGK LTF EIF4A1 HBB PNPO IDH2 MRPS10 DSG1 DDX1 RRP9 SF3A2 PURB COPS6 HNRNPA0 STARD10 PSIP1 EEF1A2 RAB32 OGDH EIF3F ACOX1 MYBPC3 GAN FLNB VDAC1 RPS13 MYL3 MECR DARS2 POLR2C DDX23 GOT1 IDH3B SPTBN2 TARS1 HNRNPU SLC25A4 DCTPP1 LSM7 CNPY3 OCLN RPS28 HNRNPC OSTF1 DLG3 MRPL18 COL6A1 ACBD5 DLAT CNDP2 IMP4 THYN1 LYN CASQ2 DMBT1 SF3B5 CKMT2 AKR7A2 DBT ATP6V1A PPP2R1A BAG5 CSTF1 GBA1 TIMM9 SNRNP70 RRAS2 IGSF1 PPP4C LSM2 AATF SLC25A5 SPRYD4 NIPSNAP3A S100A9 RAB10 MRPL1 ENO1 DNAJC5 CLTC HMBS CBR1 LRRC15 EMC10 NIFK PDIA3 MRPL19 SNU13 CGN DNMT1 RFC4 MRPL43 LNPEP NDUFB6 OPA1 RPL27A NCBP2AS2 FUNDC2 CYP1B1 PAICS ARRB1 RPS29 OCIAD2 MPHOSPH6 SEMG2 MYL1 SREK1 BUD31 LYAR ITGA3 CCDC47 NDUFS2 SPRR1B TALDO1 RER1 DHRS1 CD46 SARNP TPD52 SMC1A H3C1 PATL1 LSM3 ABHD12 LGMN PAPSS2 PPL RABL6 H1-2 USP7 HMGB3 CD47 SNRPB2 BOLA2 MMAB BTF3 TRIQK PLP2 NACA CYCS CSDE1 PIGS ABHD11 FARSA JUP SEPTIN9 FEN1 GSTZ1 TOR1AIP2 TSN YWHAE IVL SNAPIN H4C1 PLCB3 GLG1 NDUFB8 SURF1 PQBP1 SART3 NDUFA2 DCPS CRELD2 FUNDC1 RAP2C THUMPD1 SMU1 ACAD9 RPS15 SDF2 ATP6V1F SEL1L GLA PAK1IP1 RRS1 SAFB MBD3 EBAG9 IST1 NDUFA10 PYCARD ATAD2 TSLIG3B PSMD10 SELENOT RBM8A PSMD8 LDHB MYO1B AGMAT LAMTOR5 BTF3L4 TXNDC12 PSME3 RPL36 CPNE3 SCPEP1 RPP14 HIBADH PSMB7 COA3 UGDH SPCS3 PSME2 ERG28 TPD52L1 CBX1 CAPZA2 TPT1 ANXA6 MCAT C1QBP GPRC5A EBNA1BP2 RPS3 NRCAM SKIC8 FKBP5 RAP1A GLO1 RAD21 CD2BP2 RPRD1B ZNF326 PCMT1 SRSF1 PRAF2 RAB2A MRPL32 TAX1BP3 SLIRP THOC5 PDLIM1 AARS1 HSD17B8 MYO1D SEMG1 XTBD1 NOP58 FKBP8 MYH2 TAGLN2 MRPL58 SAMM50 SH3BGRL3 TMLHE MED4 MRPS21 NAGLU MYH14 TATDN1 CDC5L RPS11 CANT1 ZNF185 ALDH18A1 NUDT5 NUCLEOLIN TUFM G3BP1 BUB3 VMA21 CDC50B HPRT1 CTSL MAPK15 NSDHL GNA11 CBX5 PCNA PUDP SRP68 DEK CPT1A RPL32 PTRHD1 TP53RK PPAT SPOUT1 TBL2 EDF1 ADAR ASAH1 TTR BID RHOG CRYAB SNAP23 SCRN1 MRPL53 GMPS GSTK1 RPS12 NDUFA13 ATP6AP1 NADK2 GOLPH3 MAN1B1 EPPK1 ARF6 TMED9 S100P DNAJC9 RACK1 STOML2 MYOM3 STC2 DNAJC3 SF3A3 RBM22 COXFA4 CRNN SEZ6L2 PIP4P1 SHMT1 PSMD12 SEC13 HADHB C8orf82 IGF1R TXNDC17 NCBP2 MDH2 HMG20A RAB7A ATP5PB TRNT1 CSRP1 ACOT7 RNH1 DDX27 SOD2 IMPDH2 ACBD3 DECR1 UBTF SYNE1 CSTB MTRES1 ANXA3 SUCLG1 PGLS PDE6D CCT4 NAPA LETM1 SFXN1 PRKRA TBCA SARS2 BRIX1 GNL3 HSPA5 ACADS DAP3 LYPD3 LAP3 AHSA1 MARCKS ARFRP1 UQCR10 POLE3 HSPA9 ALDH7A1 NDUFV2 CTNNA2 ARG1 IDI1 RPL18A RPL8 LACTB2 ARL2 PHPT1 MORF4L2 DHRS7B MESD HINT3 EMC3 MRPL2 TOMM70 UGGT1 BAZ1B PRKAR2A SBSN ANXA4 SNRPD2 DHRS7 LRRC59 AK2 SMARCE1 RALY CGGBP1 MPG NFS1 MRFAP1 GOSR2 AP1G1 APEH POLR2G GOLM2 ITGA5 TIMM50 NENF CASP14 IMMT PPIC BZW1 MAL2 ZC3H15 PDHB MRRF HARS2 HS2ST1 RHOC LRRC10B GTF3C5 EXOSC2 SKP1 LGALS3 KRR1 FAF2 IQGAP1 CLU MPP7 TUBB3 PRDX6 TDRKH CAST DENR SNRPC CFAP20 ALAD CST1 RUVBL2 NUCB1 ACIN1 RNPS1 RMDN3 ATP1B3 NME1 POP1 TACO1 PRPSAP2 SND1 SF3B4 NDUFAF2 KPNA2 MOGS TMEM256 CMC2 TMEM205 CNP NAXE GMDS A2ML1 PSMA4 MRPL45 ACTR1A PRMT1 EIF4B RPA2 ISCA2 FAM241A VAPB PLOD3 FBL BSG PUF60 PSMB1 CTBS SF3B6 GTF2I TFAM PITPNA TXN2 S100A8 MCM5 CST2 GPR161 TMED7 TNFAIP8 MBLAC2 ACTR3 TUBB4A KIF14 MRPL21 ACTR2 HTN1 NDUFB11 IDH1 SLC6A14 DPM1 RCC1 ITGB1 PPCDC ACP1 MCM2 SPINT2 PPP1CC RDX EFTUD2 CALML5 LRRC1 ARPC5L SERBP1 SDHB CD99 PGAM1 TXNRD2 GRN NAPRT RPS15A MRPL28 TMEM43 PSAP FBP1 PERP LAMTOR3 CD58 PGK1 UQCRC2 RTN3 HSPA4 SRPRB DCTN3 SRRT RAB25 CISD2 BSPRY RPL18 DNAH11 SIN3A SLTM TPRN RAD23B UGP2 CLIC1 SDF2L1 RAB9A DSC1 DDX6 RAP2B ECE1 SLC25A13 TOMM40 PSMD14 CEACAM5 THRAP3 PSMB4 GFRA1 PAFAH1B3 PFDN1 PDLIM5 PSMA5 UBA1 ATL2 SMC3 ARSA HSPH1 GALNS KARS1 SCRIB XRCC6 NDUFA9 TFRC PRSS8 AP2A1 SMS COPB1 PWP1 AIMP1 S100A16 TMX3 RBBP5 PDF ERO1A CDH2 SERPINB3 SFTPA2 ESD NME3 WWOX ALDH6A1 MTHFD1 SORD ENO3 SNRPD1 REEP5 ALDH9A1 GORASP2 PGM2 RPL7A ACOT9 PMVK EEA1 CUL3 LDHA UBXN1 CCAR2 RPLP1 SCARB2 VTI1B RPL38 CREG1 GOSR1 CPSF6 DBI NDUFV1 CDC42 PSMG2 LRPAP1 PDIA4 MRPL47 TIMM44 TXNL4A DSP HTATIP2 CHMP4B ERGIC3 ACAA1 VDAC2 PREB CTNND1 PAFAH1B1 MAN2A1 TRMT112 DLG1 CSTF2 CCDC51 DLST DDX39B GFUS RAB4B LMNA RPL10A PFDN5 ARL3 CASK ACSL1 COL6A3 HSPG2 TCOF1 GDPD3 GOLGA2 CAPZB FBP2 NPDC1 RPL19 LSM5 LAMP2 RAB27B BANF1 SLC35A4 CHID1 GFM1 FXN ITGA2 FLOT1 MRPS31 ATP2A2 SERPINB12 CD9 EIF3D MLYCD EXOSC6 CD55 MGST1 UQCRB TUBB4B PELP1 DBNL TP53I3 SNRPA COX7A2L VRK1 SUOX EIF2S1 AKR1C3 MTDH HAL CRK GAPDH ACOT13 CHLSN PSMD9 FUT8

Column: PRCA-13-na-s002.xlsx-C-N-C_N_Master_tamoxifen-Unnamed_406
Caption: the localized change in abundance in the nuclear (Sn) or cytoplasmic (Sc) subcellular compartments (**Table S3**)  Supporting Information  Click here for additional data file
Genes (1935): CNDP2 PSME3 PPIF HAT1 SUCLG2 BCAM RAB25 MRPL37 ENO1 HEBP1 RARS1 NACA ATIC SRSF6 PLEC RBM25 RPS9 SF3B1 MOGS OLA1 UQCRC1 FAM3C PGK1 H4C1 ATP6V1B2 RUVBL2 HAL HNRNPU GGH CCT3 ECHS1 HDHD3 RPL15 GNA11 SEC22B COX5A PYCR1 CHCHD1 GRB2 LEMD2 AIP SHMT2 PEA15 MTA1 PSMA2 KPRP H2AC21 EIF3K CAPZB MRPL22 SUMF2 CLTA NIFK PPP1CC SDF2 DCAF7 SNAPIN TPM1 GSTO1 PLCB3 MRPL53 COL6A3 GNA13 GBP1 PEBP1 PPP4C AGA THOC7 VAMP8 ADRM1 PSMG1 MRPS23 SGTA STX6 EIF3D YBX3 GRWD1 SH3BGRL CCT2 CIB1 SPTAN1 CORO1B RPN2 MRPL55 MRPL14 ILF3 DKC1 SMPDL3B SEC63 GABARAPL2 GCDH TPD52L2 HYOU1 LYAR CCAR2 SNX5 IMP4 CYRIB NME1 DNAJA3 RPL32 SDHA ACAD9 HARS1 EBP DPP3 PIGS CSTF3 NHERF1 RBBP7 MRPL47 RPS4X UBE2V2 HMOX2 MRPL3 PRPF38A TMED1 MRPS33 CEACAM6 SLC3A2 MRPL58 SMARCA5 MTX2 F11R CYB5R3 PSAP ARPC1B RBM14 WDR12 ACAT2 EMC7 LSM5 CLIC3 SRSF5 MCM5 ANXA6 FKBP8 PDE6D DNAJC8 RAP2C FUS SERPINB12 PREB ATP5MK TOMM20 DCTPP1 TRNT1 FIP1L1 PELP1 CAV1 MRPL39 CSTF1 BUB3 NUCLEOLIN KIF14 MAPRE1 EXOSC3 CSTB NT5C2 PLPBP ECI2 GPI SNRPF RPL31 SSBP1 LARP7 SMC3 PFDN2 PRKRA COPS5 RMND1 GNAI3 PSMB5 NNT PRSS8 ANXA5 CPT1A CD99 EMC2 GDPD3 PCBP2 RCN2 ACOT7 WWOX ATP5F1B ANP32A HNRNPH3 MANBA LRRC47 RNPS1 ATP5MG SRSF7 MYO1B EXOSC2 CPSF7 SLC25A6 DCUN1D1 HDAC2 PSME2 LETM1 TMEM192 MCM3 SELENBP1 POP7 YWHAG NSF LSM14A RAP2B TRAP1 PCMT1 TMPO CPSF6 HNRNPH2 RUVBL1 MRPL17 SERPINB3 BPNT1 EDF1 HP1BP3 MRPS28 MLYCD TXNL4A KARS1 HDGFL3 LHPP PTPA SDF2L1 HINT3 MCTS1 EXOSC4 COPZ1 MVD ARF6 IGF2R ACADVL DSG1 FKBP4 TOR1AIP1 MAN2A1 POLE3 HACD3 AK1 NCSTN TMEM167A MYO18A PWP1 IDI1 GPD2 STUB1 TPRKB U2SURP NOP16 TUBB3 POLR2C NDUFA9 SAR1A LGALS3 CA2 IARS1 HLA-A SYCP1 H3C15 RPL11 MRPS34 GET3 TIMCC GUSB PNPO RAB10 PSMB7 SMC1A BTF3 U2AF2 NDUFA2 ATP6V1E1 TRAPPC3 SIN3A NSDHL MRPS22 CRIP2 ECE1 TOR1A LAMTOR5 CD59 AGR2 MRPL41 BCAT2 TBCB CAPZA1 PSMB2 MRPS26 PRKDC TNPO1 CLDN3 NINJ1 YARS1 RSL1D1 RPL23 PARK7 SAP30BP FUNDC1 DDOST ACADS DRG1 TMEM205 PSMD2 GNS RAE1 DNAJC2 ABHD12 MRPL19 COX6C RPS28 ALDH18A1 FABP5 MRRF RPS16 HEBP2 MIX23 MMUT ASAH1 PDHA1 NPEPL1 CYP1B1 PDCD10 GOT1 PPP2R1A ITPR3 TPM4 DDX17 LAMP1 DCD HNRNPDL UBA1 SCP2 GLUD1 FH RAB1A PSMD9 CTBP1 MYBPC3 COPS7A CISD2 GALNT3 ARL3 HMGB3 STOM TSN CSE1L RPL18 RDH13 SRP54 CASK PPP1R12A NOP2 LARS1 FUCA1 TGM1 DCTN2 RPL18A GOLGB1 YWHAE MCM7 LRPAP1 PTGFRN VPS45 ARG1 NPM3 DPM1 CROCC STRAP SORD MACROD1 ATL2 EFHD2 ALDH7A1 RPS20 HMGB2 PFDN4 GRHPR GSTP1 HSP90AA1 PODXL PAF1 COMT HADH CNPY3 NUDT5 IMMT CTNNA2 SAE1 HNRNPA2B1 COPS8 PRDX2 GOLM2 RAB27B DTD1 ARCN1 GATD3 RPS6 TMEM65 APEX1 TSFM RPL17 COPB1 RANBP1 NPC2 COA6 PSMD7 SUB1 LSS HDDC2 RAB32 VCP GOSR1 GRSF1 RALA ARL6IP5 FUCA2 SNRPD2 ARFRP1 PSMD11 RPP40 PPP1CB CTSD PPIL1 NME3 ISY1 ETHE1 NAPA RPS21 SFPQ RPS25 TUFM DDX23 RER1 HAGH CD276 GAR1 POLR2E RIDA CASP14 PSMC2 LSM8 SRM NCAM2 NAGLU NDUFB4 PHB2 HNRNPAB FAF2 DARS1 IER3IP1 SLC7A5 MYBBP1A PAPSS2 SYNE1 SPINT2 BZW1 UBXN1 VPS35 RPL30 TSLIG3B TARS1 CPPED1 POLR2D TXNRD2 ALDOA TKT MRPS9 DENR PIN4 LAMP2 AGK MRPL9 ETF1 PAK1IP1 TFAM MUC5B RPL27A ECH1 RPN1 HSP90AB1 PHB1 RBBP4 MRPS21 MVP PDP1 CREG1 SNRPE FDX1 CMC1 STOML2 GMDS RAB6A CYB5A SRP19 COL6A1 PQBP1 MPST RPL4 FAM241A CALU NPEPPS AP1S1 GALC STX3 CCDC90B SOD2 SEC11A MPHOSPH8 GTPBP4 ISOC1 MRPS16 ALDH9A1 PCCB NADK2 ATP5F1C DSC1 ESYT2 MRPL27 LDHA AIMP1 CAPN1 MGST1 TTC1 MYO6 ANXA11 PRPF8 BAG6 ACTN1 MTPN SPOUT1 CD63 GLYR1 ZC3H15 ARPC5L LAS1L PRKAR2A VBP1 TXNDC5 ACBD3 ABHD11 PSMB3 REXO2 PDZD11 YWHAH ARF5 MPP7 RRP1 PGM3 CA12 TMEM258 SERPINB4 XRCC6 PACSIN2 SNX6 CPNE1 EMC3 POR YWHAZ SNRPD3 YIPF2 UFL1 RAB11A SRI CBR1 AP2A1 LUC7L IMPDH2 TACO1 GORASP2 PGAM1 CEACAM5 ARPC2 MAN1B1 TMX1 ZC3H18 VDAC2 SYNE2 SLC25A5 RO60 PNPT1 PYGB C1QBP SMU1 BSG ATP5ME HIBCH SLC25A1 SCCPDH MRPL38 EPPK1 HTRA2 POLR1C SNX3 NCOA5 S100A16 PLS1 MAPK15 ANXA7 EMC10 EWSR1 MARCKSL1 COX6B1 THOC6 PRDX5 HDGF NANS CREB1 PMPCB DECR1 P4HA1 PHGDH PABPC1 PPIH H1-10 TGM3 PGRMC1 PFN2 SNRPA TOMM40 H3C1 GSDMA MTOR MAN2B2 STIP1 VDAC1 PRPF4 DNAJB1 PPIB DES PPP1R9B MTHFS RBX1 EEF1A2 UQCRQ COX20 H1-5 MRPL48 PUDP STAU1 CALR SRPRB PARP1 PNP CNP TUBB PCYOX1L TMED5 PPL CYCS ZNF207 ACTBL2 RALY SEC61B NPDC1 BID H1-4 APRT SRRT TFAP4 EBNA1BP2 HSPA5 DUT PABPN1 CUL3 BAX EEA1 CENPB CISD1 AK3 ATP5F1A KRT2 NAGK SND1 LSM3 BAZ1B PRDX3 SURF1 PFN1 PSMB1 COPS7B FECH RAP1A PSMD8 NOP9 CLTB AHNAK ADPGK ELAPOR1 DBNL DHRS7 SKP1 THRAP3 MRPL40 GRN TMED3 LYZ NUCKS1 HMGCL VMA22 GSTM3 GCSH LAMTOR3 TDRKH RTN4 PBXIP1 ERLEC1 SLC6A14 SLC44A2 SOD1 PPP1R7 RCC1 DCPH1 SPTBN1 RPL9 RPLP2 PSMB4 PIP MRPL44 PRDX6 ATP5PO SLIRP RPL10 CAPZA2 SET RPRD1B MAN2B1 TFG APOD DOCK6 NDUFS5 ATL3 MPG RPL38 HTATIP2 NONO RPS29 HNRNPA3 A2ML1 OXCT1 CLTC RABIF ERLIN1 ESYT1 RALB LMNB1 PEX11B SEZ6L2 IGSF1 ACAA2 PSMC3 TRA2A RAB14 HCCS NDUFB6 CFAP20 COA3 SERPINH1 PRPF40A PCYOX1 KHSRP SLC25A13 RAD50 MYH7 HSD17B8 DNAJA2 OSTC PSMC5 ERGIC1 AKAP8 ABAT EEF2 MANF NFU1 SSR4 ACTB STC2 RBM10 GSS NUMA1 JUP MARCKS DNAJC9 TARDBP PDIA3 CALML5 STX12 YWHAB TAX1BP3 PUS1 RPS18 MATR3 RPS24 PPIC PITPNB FLNA RPL36 PSMA6 CBX3 RPL28 SBSN ACOX1 COIL MRPS10 MAPK1 DNPEP CHMP5 AP1B1 MRPL2 TPP1 MRPL45 ALYREF MMAB TMCO1 LACTB2 CAP1 IVL MDH1 HMBS PCBP1 HK1 ERGIC3 RAB3D MCCC2 GPRC5A BCAP31 LGALS1 P4HB COXFA4 PGLS CPNE3 KPNA4 LSM2 NIT2 CYB5R1 NDUFA8 PSMD14 FLOT2 LSM1 DAP3 ARMC10 CRABP2 HNRNPR LSG1 USP39 GSTZ1 MT-CO2 DEK SPAG7 AIFM1 BDH1 THEM6 FIS1 RPL13 NGDN NUCB1 CTSA AP1G1 NECTIN2 TRIQK HIGD1A ANP32B ME1 ATAD2 HADHB PKP1 BOLA2 MREG DHRS1 FTH1 AGMAT MRPS35 LSM4 SRSF1 BLVRB ESD DSTN LAMTOR4 CRABP1 PAIP1 DBT RPL14 SMARCE1 ACOX3 MRPS18A GFRA1 MRPL11 IPO5 NOL3 GOT2 EIF4A1 GDI1 CCAR1 RPL8 LMAN1 ENO2 ADAM10 SF3B2 CHTOP VTI1B PA2G4 TFRC NDUFAF2 SF3B5 MTRES1 TXN PTGES3 MIF EPCAM NQO1 BCKDHA REEP6 CCT6A FUT8 GOLGA2 EXOSC8 SEPHS1 ACAA1 ITGA2 OTUB1 AKR1C3 RAD23B RPL22 SUCLG1 DPYSL2 PSMC1 DNAJC19 ERO1A PURB CHLSN NHERF2 XPNPEP3 NXN GNAI2 PMPCA PSMA7 TIMM13 AHCY KPNA2 HSDL2 PYCARD ALDH1B1 PIP4K2C RAB9A HSD17B12 CTSL RPL3 COPS6 CADM1 TST PREP SCARB2 POP1 ME2 LRPPRC TALDO1 VMA21 CANX MRPL13 SMARCB1 HSPB1 PSMA5 SNU13 GAA CD9 GSTK1 EIF2AK2 PSMD1 ABRACL RPL7 EIF2S2 PKM GNAS SERBP1 PTP4A1 MAP4 HNRNPF DDX6 ETFA PRCP DNAJC5 NAXE SEL1L TWF1 ENDOD1 RPS14 PPA2 SF3A3 CDC42 RPS3 CDK5RAP3 PSMD10 ALDH6A1 RAB21 MTA2 PDCD6IP SYPL1 NUTF2 NIPSNAP1 PCK2 ALDH4A1 ANXA3 PDIA6 STX7 RWDD1 PRDX1 RAB35 MFAP1 CCDC51 SPTBN2 DYNC1H1 MAT2A CTNND1 TRIM28 SRRM1 PITPNA SCAMP1 RAD21 COA7 CDC5L EIF3G WDR1 IDH2 MDH2 DPP7 PMM2 ASPRV1 DDRGK1 DSP DMD TPT1 LIG3 SH3BGRL3 DNLZ SUCLA2 LAMTOR1 METAP2 NAMPT PFKP LNPEP TIMM22 EZR HSP90B1 HSPH1 PFKL NDUFA5 RHOB GMPR2 DLD MRPL18 TXNL1 TMOD3 SCARB1 HADHA DNMT1 PHPT1 DDR1 GNB1 COPG2 KATNAL2 PI4K2A RPL21 HIBADH LXN HNRNPUL1 LAP3 PSMD12 CGN VAPA L2HGDH GNL3 BAG2 PRKCSH ACBD5 CHMP4A TPD52 CELSR2 ACSL1 RNASET2 AGR3 OSTF1 SARNP DARS2 G3BP2 NDUFB9 FBP1 HBB MRM3 RPF2 TIGAR RAB31 SELENOS CD81 TPBG SF1 DNAH2 TCOF1 TAF15 BUD31 RPL10A MRPS17 NCBP2 KRR1 CNBP MAGOHB EHHADH PSMD6 MACROH2A1 ADI1 RAB4B XRN2 MBLAC2 TJP1 PNN BCAS2 DHTKD1 CAT CTSH NHLRC3 PGP IVD SYF2 ATP1B1 NRCAM FASN ASPH ACAT1 MAPK3 SF3B6 PGRMC2 POLDIP2 CCT4 EMC8 FKBP11 CHD4 ARPC5 SCRIB TMED2 RDH11 MRPL23 S100A13 GLOD4 AKR1A1 OCLN CTNNBL1 RAP1B ALDH5A1 COPG1 SLC25A24 SFXN1 H1-0 ALDH2 PTGES2 ANP32E UQCRH DDX46 ADK ERMP1 SIAE CCT8 HPCAL1 INTS3 TRMT10C ACOT9 PSME1 EIF3F PACSIN3 SART1 MLEC RBM8A ILF2 PRMT5 PPP5C NARS1 B3GAT3 ACO2 PSMD5 BTF3L4 FKBP3 FARSB DAZAP1 NDUFV2 SNRPC GNAQ SNRNP200 GFUS TUBB8 PSMC4 STAT1 SDHB TRA2B CHP1 PGD EXD2 SRSF3 LGALS3BP MRPL50 MRPL46 HINT2 PDIA4 KRT18 ARF4 DDB1 HSPD1 CSNK1A1 ADAR DNAJB11 HDAC1 SELENOT RPL6 RTN3 PLOD2 ACIN1 PRPF3 EIF2S1 ZNF787 SEPTIN9 MRPL20 RAB7A POLR2G RPL5 ISCA2 ANXA4 TPD52L1 LONP1 SEPTIN11 SNRPD1 RPS15A CPOX NIP7 SIL1 CALML3 DBI CDSN IDH3A PFDN1 HDGFL2 TTR VRK1 FAM162A NCS1 MRFAP1 SNRNP70 S100A11 CDC37 MCCC1 PCNA RBM3 DAG1 GADD45GIP1 KAT7 DNAJC3 GMFB VPS29 CAPNS1 FEN1 NIPBL KTN1 TMX3 VCL XPO1 CYC1 IQGAP1 SQSTM1 NDUFS3 MTDH SRSF9 HSPG2 RPL12 ACP2 ATP6AP2 GLRX3 ACADM NUDC PIGR NFS1 IKBIP MAOB PURA SSR1 CCT7 DDAH2 HSD17B4 CHMP6 LRRC1 ATP2B1 NDUFB10 MECR GPD1L ATP6AP1 RRAS LAMTOR2 H1-3 MYG1 SRSF11 SAFB GLA SARS2 MCAT SYNJ2BP FARSA RRS1 GAPDH TIMM9 GOSR2 AATF ACTN4 TOMM70 TTC19 MGME1 MCM6 RPS13 RPS15 HSPA9 ERG28 UGGT1 CLU MRPS30 TATDN1 PON2 RPS2 SLTM PSMA1 USP7 KHDRBS1 PCBD1 EPRS1 MRPL28 WARS1 ELOB C8orf82 MRPL21 NDUFA13 BCLAF1 EXOSC6 RPL35A CYB5B HDLBP SCFD1 UBE2L3 UFC1 OPA1 PEX14 TXNDC12 CORO1C UPF1 CPSF2 DHODH NENF SF3A1 PLOD3 FLOT1 SLC25A11 PRSS3 UGDH MPHOSPH6 BCAP29 DHX9 CMPK1 VIM DCPS TPM3 STARD10 PDAP1 XTBD1 RPL24 ACTG1 MCM2 ATP6V1F GANAB PSMA3 DDX1 NUDT21 RHOC PLIN3 OAT NDUFS2 CKAP4 TMEM109 SRP14 PCBD2 RUSF1 ERH DDX47 CAPRIN1 CNPY2 SCAMP2 SNTB2 CBX1 UQCRC2 GALNT2 S100A8 IMP3 GDI2 PICALM S100A7A FAHD1 MORF4L1 EMD HS2ST1 STMN1 COX5B MYOF OCIAD2 FUNDC2 CD47 CFL1 MRPS6 SMARCD2 MTCH2 AP2B1 SPRYD4 H1-2 PARD6B CAND1 DNAJA1 CTNNB1 CBR3 SEPTIN7 RMDN3 COPE RPL7A TIMM50 MTHFD1 CST3 PDS5B VPS28 FLNB KLC1 ANXA1 MBD3 RFC4 GSR CPT2 AK2 ABHD10 MRPL1 NUP43 DDX5 NOC4L TIMM44 SNW1 PGM2 RNH1 LPCAT1 EIF6 HPRT1 TOP1 RTCB NDUFB7 PRPF31 OXSR1 UBE2K ARRB1 DHX15 IGF1R FDXR SCRN1 DDX39B BSPRY EIF3J TOLLIP NDUFS1 LSM6 ACTR2 RAN IDE LRRC59 MYH9 COX4I1 BPNT2 LSM7 SUOX MYH14 DLG1 RPS11 YBX1 PSMB6 MRI1 BLVRA RCC2 SCPEP1 PIR FBP2 MRPS31 STX4 SVIP MAT2B NPLOC4 MYO1C LMNA COPS3 RAB22A GRPEL1 GNB2 MRPL43 RTRAF LMNB2 PHF5A CTPS1 ELOC ACTL6A CSRP1 MTHFD2 RPL34 PEPD SDSL EPHX1 TMX4 SRRM2 ARL1 DLAT SMS HNRNPM SGSH PRPSAP2 ACP1 ALKBH5 REEP5 MESD GNPDA1 ITGA5 ETFB PUM3 HSPA8 GATA3 NCBP2AS2 CLPB EEF1B2 PSMA4 RAB1B KIF5B MIA2 VAPB GTF2I APEH RAB2A FGG RPS8 MRPS27 APCS HSD17B10 STX8 UBE2V1 SREK1 PPM1G ZNF185 TACSTD2 CACYBP FUBP1 KYNU PTPRF ARHGAP1 HEXB PLD3 PFDN5 PPT1 ACOT13 PAFAH1B3 PDLIM1 G6PD NPM1 TMLHE SNRPA1 SKIC8 EIF4B G3BP1 HNRNPK MAVS RAB5C RAB13 HNRNPD BANF1 ZNF512B EFTUD2 SF3B3 SEC13 MRE11 SNAP23 MED4 FAM20B ARL8B LUC7L3 CLIC4 NDUFS7 AIMP2 ZMPSTE24 SH3GLB2 TMED4 CTCF SLC25A3 SF3B4 TTN MRPL24 TMED7 ITGA3 RAD23A PTBP1 GTF3C5 SRP9 KDM1A PAFAH1B1 PRPF6 SHMT1 CTNNA1 PLBD2 CSTA CS ISG15 MRPL32 CZIB EIF4H DCXR LYPD3 RAB18 CIRBP PAICS EBAG9 FTSJ3 MGST3 S100A9 SART3 ACTN2 GID8 CTTN TMED10 SSB TIMM17B PRMT6 DYNLL2 ITGB1 RRP9 ATP6V0D1 AZGP1 NXF1 UGP2 PRPF19 SDCBP IARS2 OGDH PPIE PIP4P1 RPS23 SUPT16H EIF5B YWHAQ PSMD4 HNRNPL FKBP9 FUBP3 RAB5A DAD1 MSRA POF1B RPS12 HPDL FKBP2 KPNB1 CCDC47 PTMA EEF1G SURF4 NIPSNAP3A FAAH RACK1 RPL27 BRIX1 IDH3B SLC35A4 AKR7A2 ITGAV ALDH3A2 HAX1 HNRNPH1 ALAD ASF1A HEXA FBL MCM4 PSIP1 DDX42 ERLIN2 TAGLN2 SFN RAB27A PALS1 WDR77 CDH1 NAPG NAP1L1 EIF3I MRPL49 NIF3L1 TBCA MRPS18B S100A7 M6PR MB TMEM256 RPLP1 ATP1B3 CTSB TCP1 RHOA EIF4G1 GLB1 MRPL12 VAT1 SORT1 USP5 TRMT112 RPS19 TPRN PRMT1 CARS1 RPS5 CD2BP2 ERP29 CHMP4B AHSA1 PLP2 UBQLN1 GGCT BASP1 GALNS DTYMK RAB3A ZNF326 NHP2 RRBP1 DNASE2 SLC25A4 UNC45A ELAVL1 MISP TXNDC17 UBTF MMGT1 SCO1 PPP1CA CANT1 PPIL3 SQOR PPP1R14B CCT5 TUBA1C PITRM1 PRAF2 NT5C PTPN1 TRIM25 PAFAH1B2 ACTR1A LMAN2 NDUFV1 SLC25A12 DAAM1 SIGIRR PRDX4 DNPH1 DNAJB12 LLPH CLIC1 EIF4A3 MRPS7 DHRS7B MRPL15 ALCAM ARHGDIA CRK SPCS3 SYNCRIP SLMAP SRSF10 ATPAF2 IST1 CHID1 NOP56 NKPD1 FDFT1 SYNGR2 RDX RPL23A CSDE1 CUTA SLC1A5 POLR2H RAB5B GLRX5 PDF VDAC3 LACTB PRKAR1A ATP5PD ACTR3 EIF5 GLO1 TOMM22 MYCBP GFM1 PPA1 PPP2R5E LGALS7 PYM1 EIF4E PUF60 PSMD13 FDPS MORF4L2 TEX10 SRP68 FXN MYDGF NMNAT1 ATP1A1 PGAM5 EEF1D RBM28 COX7A2L CHCHD3 SPR FTL DLG3 ERP44 PPCDC LIN7C DDX27 UQCRB SAMM50 MUC1 RPS7 FBLL1 RPL19 NAGA PSPC1 NDUFS4 S100A14 CBX5 ATP5F1D GLG1 MRTO4 NDUFS8 ALDOC SAP18 SPCS2 ASS1 ATP2A2 UBE2I CGGBP1 PSMC6 THUMPD1 NCBP1 NOP58 STXBP3 TRIM23 ELAC2 HSPA1A MYH10 NAP1L4 ENPP1 METAP1 XRCC5 SSRP1 ITFG1 PPIA CLPP MRPS15 ENY2 SPCS1 S100A10 COL6A2 UBXN4 LGMN SNRPB2 PDXK TUBB6 PDCD5 RMDN1 GIPC1 DLST PDHB STX10 CARHSP1 GNPNAT1 MRPL4 NUP62 BRI3BP RBM39 IDH1 NDUFA10 ZRANB2 HSPA4 APMAP SPTLC1 COX7A2 DNAJC10 HARS2 ATP5PB RHOG GPX4 ARL8A PIGK PTRH2 AARS1 SERPINA3 RRAS2 TBL2 GMPS TMEM43 COPB2 BLMH P4HA2 POLG2 API5 NDUFB8 TPI1 RBBP5 RPS3A NDUFB11 HNRNPA0 PRXL2A ISOC2 DDX18 PLIN4 ARPC3 GOLPH3 NAA50 COQ9 UBE2M TOR1AIP2 ATP6V1A TMED9 GBA1

Column: PRCA-13-na-s005.xlsx-iPathway_metanalysis_Pathways-Unnamed_1
Caption: UNION, at least one SILAC ratio (Sn, Sc, or St) with |log2(S)| > 1 (**Table S1**)  Supporting Information  Click here for additional data file
Genes (267): SLC25A24 AK1 PA2G4 PSMC6 VMA12 CBR3 NUDT5 LTF SERPINB4 CRYAB MRPS2 CDSN SLC3A2 DFFA IDH1 DSC1 CALML5 TYMP ATP5PF RAB3D LDHA YBX1 CASP14 ISCA1 MT-CO2 ACP3 NUCKS1 BTNL2 PSMA6 TPI1 SET COQ9 FLNC MRPS17 CTSL CALML3 RPL35A LDB3 ANXA1 LZIC NUCB1 NDUFB3 NDUFB11 COL6A1 PGPEP1 QNG1 ADK LENG8 STX4 IWS1 PPIC XRN2 DPYSL2 NLRP3 LCN1 SCLT1 PBXIP1 ACAD9 JCHAIN NDUFC2 YES1 MRPL37 TMEM97 DES PGLS SDSL NXF1 MYBPC3 CKMT2 HBB PIP NNT NDUFV3 YARS1 EMC6 RAB11A CYB5R3 MRPL41 SFPQ LMAN1 S100A8 PTCHD4 BCAP29 ALDOA UBE2G2 OAT SEMG1 SYCP1 TOMM70 AARS1 FBP1 MMGT1 DSG1 GNAS SERPINB12 FICD KPNA2 TMEM70 P4HA1 AOC3 GCC2 MPC2 NONO PGAM1 UFL1 S100A9 FGG GMPR2 UQCC4 NDUFA6 HAL ACTA1 TMEM126A CSTB MTCH2 OXA1L PDCD6 CHTOP SYNGR2 SHTN1 BRCC3 GMDS PSMB6 TMX1 TTR KHSRP ATP5MK GNA13 NPEPL1 NDUFB6 MB SERPINB3 TST DCD RWDD1 MRPL53 ASPRV1 CSTA RICTOR PIGR UGGT1 CUL3 COXFA4 GFUS EXOSC1 GSDMA MAT2B CA2 VMA21 FAH SLC25A4 AZGP1 ITGA3 GNB2 ATP2A2 NDUFA7 CUL4A CLCC1 NAP1L1 MRPS14 GNAI2 MRPS10 GSS SLC1A5 SSR4 KRT2 HMBS FBP2 COX5B CROCC S100A7 MYL2 GTF3C5 GNAQ RAD23A DNAJC15 ORMDL1 GLRX5 MRPL43 RPLP1 GATD3 SEC61A1 COL6A2 IGSF1 HINT2 YWHAE MRPS16 UQCC5 ANP32A COL1A1 PEPD COX5A GGCT MYOM3 COL1A2 EWSR1 COX7A2L DARS2 OSTC CISD1 VIM SLC7A5 LYAR RAB3A EDC4 LYZ CCT6A PSMC3 TGM3 TKT CBR1 MYH9 MRPL27 GDPD3 GNPDA1 NDUFS6 ACTN2 MRPL23 CCDC43 COX6B1 PDP1 COL6A3 TMEM9 S100A13 ATP5MG FABP5 PTMA PDXK KPRP EBP PWP1 ALAD SDHAF2 HARS2 NANS DBNL MRPL55 MYL3 MAL2 ACAT2 MRI1 MYH3 DSP MRPS12 TRIM28 MYH6 MRPL16 STARD10 GNB1 LGALS7 FUNDC2 DMD SLAIN1 POF1B CPPED1 GOT1 PEBP1 FUBP1 PCBD1 SEC61B TNNC1 TREX2 HIGD1A SEC22B COX20 LXN NDUFB4
